Paper: PMC12441887
Source: Rummagene, which extracts columns of genes from supplementary tables. Genes are given as human symbols even where the study used another organism, and not in the table's order.

Column: raon-59-3-raon-2025-0052.nxml-TABLE_1-Unnamed_0; raon-59-3-raon-2025-0052.nxml-TABLE_2-Unnamed_0
Genes (6): CDH1 CDH2 GAPDH HPRT1 PTK2 UPK3A
